Paper: PMC13637385
Gene lists read by software from the paper's tables and supplementary files (Rummagene). Names were converted to human gene symbols, whatever the organism studied; row order is not kept.

Column: v1.xml-Table_1-Gene
Genes (12): ACACA ACADSB ACAT2 ACSL3 ACSL4 ELOVL5 FADS1 FADS2 FASN GAPDH LMAN2 SCD
